Paper: PMC11497372
Gene lists read by software from the paper's tables and supplementary files (Rummagene). Names were converted to human gene symbols, whatever the organism studied; row order is not kept.

Column: mmc1.docx-0-NO
Genes (19): HTR1E, RPS27, RPS19, RPS18, RPS17, RPS24, RPS29, RPS5, RPS26, RPS13, RPS28, FAU, RPS23, RPS20, PSMD1, RPS25, RPS16, RPS15, RPS21
